Paper: PMC4054017 (part 2 of 2)
Gene lists read by software from the paper's tables and supplementary files (Rummagene). Names were converted to human gene symbols, whatever the organism studied; row order is not kept.

Column: gb-2013-14-7-r75-S10.TXT--Ref_SeqID_illumina_1
Caption: brain bank were interrogated [16]. The brain expression dataset used 932brain samples obtained from **10**  Additional file 10Table S7: Pvalues for ageeffect in brain  Click here for file
Genes (1534): TNFRSF25 ASCL2 H2AC25 EML1 GYPC GCHFR ZNF311 AKR7A2 SMAD7 BCL11A PUSL1 ZNF273 AHCYL2 SMOC2 CCDC174 CCL2 MSMO1 DCAF15 LIMCH1 KCNMB1 CTNNAL1 RXRA CROT ZMIZ2 ZBTB16 SFTPC RCOR3 QPRT TTC32 KCTD15 BRI3BP POGLUT1 MVD DHX15 NEXN CFAP69 TAFAZZIN ZNF439 ZNF518A ZDHHC16 RBBP8 ANKRA2 TPP1 MECR VPS13A WDR37 STX11 DEGS2 NAXE HMGCS1 SREBF1 CYP3A5 FBP2 MON2 TIMP1 KRT38 RPN1 TAP2 ASIC2 DIDO1 COL4A6 S100PBP APEH CTHRC1 CYB5A CSTB PM20D1 CACNA1F RSKR ALOX15B ISG20 CTSF SRSF4 YJU2B CFAP300 LSM1 CPNE1 RBM18 RBM33 NR1D2 BOC PLEK WWC2 LRP3 GRAMD2A APBB3 NEMP1 MARK1 EIF4E2 HBEGF TMEM254 CLSTN1 TMEM178A NCS1 PCBD1 KRTAP4-4 CXCL14 TAP1 ZNF540 SLC4A11 MAP3K6 KCNS1 NDUFA8 TNFSF13B LAMA5 POLR2H P3H1 TRIM39 KBTBD11 TAGLN3 DBNDD1 MERTK SLC45A2 HSD11B1 KRTAP12-1 CIDEA TFB1M CRNN PANK1 EVA1B DOCK2 AJUBA MS4A7 HSD17B10 PHLDB1 DDB2 TSPAN31 OMD MDC1 DPT RAI1 ALPK1 AKR1C3 ARPC2 NR2C2AP KRTAP5-5 PPIC PKLR RNASE1 PHF21A SLC6A8 SNRK SLC27A3 PPP1R11 CATSPERG MUC7 EMILIN3 ACADM RBM41 AHSP PARP14 CD2BP2 RSPO1 C1QTNF3 CORO1B NARS2 HSD17B2 CCDC86 HARS2 AUTS2 ZNF33B SUGP2 LAMB1 GOLPH3L ARHGEF4 HAO2 DPCD HIBCH SCNN1G SPEN HLCS SRPK2 IQCB1 ICA1 MPZL2 RNF144B PRRG1 NUP85 ACAD10 PCM1 MAPK8IP3 ARHGAP15 TCHHL1 APMAP FOXQ1 MOGAT1 TMEM266 LY86 SHKBP1 LGALS3BP MRPL53 NFKBIZ EMP3 CPXM1 NSMCE4A DIRAS3 VANGL2 TBC1D2 PPARG SHISA2 SND1 SLC10A3 RCCD1 PLOD1 NR2F6 ARGLU1 ANXA9 NMRK1 ACVR2A UIMC1 ATP5IF1 TAF10 AP4B1 HABP4 GHDC GOT1 VAV3 RCN3 ZNF662 TSPAN6 TSKU BBS4 ANKAR MSX1 MYOM2 MAPKAP1 SLC35B1 GAP43 ALS2CL HSD17B13 SEL1L2 SHB LDHD MVK DIPK1C BHLHE22 CCL28 ZNF385B KRTAP10-2 EXOSC4 PEX16 COL7A1 CKB SLC25A25 MTR ZDHHC8 COA3 SLC2A5 TLCD4 NRG2 RAB31 CETN3 HOXC8 TUBGCP6 LGI3 GPX4 PDE4C ZNF514 APH1B NDUFB11 BIRC6 FETUB HYAL1 ATOX1 BDH1 KLK12 SLC25A34 UCN2 CPT2 C1QB ACE2 SOAT1 MRI1 SEC14L4 SLC25A20 PDE4B CLCF1 DDRGK1 RWDD2A RET FNDC4 GTPBP3 MCM3AP TLCD1 PLLP ATG16L2 UPF2 ZSCAN2 HSF4 PIWIL2 MAGEE1 IKBKB NCOR2 RDH5 PCNX4 PIGN OLFML2B ZSWIM8 MYOC HOXC6 ZMYM2 NME6 ITGA2 IGFBP6 ZNF581 ACSS2 UBE2E2 SNRNP25 CCDC191 FGL2 USPL1 SDF2 PAPLN PITPNC1 NXF1 GGT5 GZMH PGBD5 SERPINE2 ME1 GLRX5 SNTA1 EDNRB COMMD1 SNRPD3 KANSL1 SAR1B CHN1 TTLL3 P3H3 PHF12 H1-2 MC5R NSUN7 RASSF6 DNM2 GABRE HOXC4 ACTR5 CLK2 GDE1 MRPL41 C6orf52 CLK4 PLCH2 PHF7 NDUFAF5 RBM5 LEAP2 MTMR14 PMVK NMB TBC1D16 AGPAT3 DONSON RAB38 SYN2 HNRNPD GABBR2 OAZ1 METTL17 VASN TMEM74B TVP23C KCTD13 MUL1 VEGFC XAF1 ARMC6 PXMP2 FNDC5 CYP4F8 THBS2 NIBAN2 CCDC14 SYT17 P2RX2 FOXJ3 ATP6V0B OLFML1 PPP2R2B FCSK ACYP1 IMPA2 CSAD TENT5C LZTS1 ANAPC5 HPS4 PABPN1 RIMBP2 KRT9 EFHC1 GUCA1B EDRF1 FILIP1 LIF BMP6 TM7SF2 ACVR1B TSPAN9 SLC25A35 UQCRQ PCDH7 PLA2G7 ENO2 PLEKHH3 ABCA5 ELOVL4 IFTAP NLRP1 NECTIN2 MAPK8IP2 ABI3BP OLFM2 TMEM219 GSDME KPNA6 CALU SEMA3F SORT1 SIL1 CDCP1 CLTA CTSV XPNPEP2 KRTAP9-3 AWAT2 MORC4 RAB26 PROCR LRRN4CL LYSMD4 GNRH2 REXO2 EHD4 PAQR6 ANGEL2 PRRX1 MGST1 SLC6A17 KCNJ2 ARID4B YIF1B COPG1 PAXBP1 ACO1 PPCS FAM24B SCMH1 DACT2 LYPD6 MASP1 ABCC4 SLMAP CCN5 IDS COL16A1 PSMB2 POLD4 MMRN1 WDR91 PCP4 CD79B DYSF ACAT2 POLE4 CALML4 SLC52A1 TRIOBP SRRM2 ARHGEF37 FAR2 TNNI2 SULT2B1 HMGB2 TMEM98 KRT71 TMED3 PCK2 RBM6 RSPH14 RYK CDC25C BSG TPR SMOC1 ZNF559 DNASE1L2 SSH3 THOC1 SPR TPD52 SGPP2 COL1A2 FAM131A S1PR5 FZD9 RNASE6 EI24 CRTAP TARBP1 CA9 SERPINA3 KIAA0319 ZNF175 SYTL2 ILRUN NEK3 P4HA1 MLKL CA14 CTSA ISL1 MGME1 LIPG SEMA4B NTM PLA1A HS3ST2 GNRH1 ZNF451 ANKRD35 GATD3 PLIN2 NISCH SLC22A17 PHACTR3 ATP6V0D1 BTN2A1 PON3 DBN1 KRTAP19-1 TNPO2 GPC6 GPHN ELOVL6 APCDD1L CUL9 KLRB1 KRT74 CAPN13 TNNT2 SH3BGRL3 ADA ELOVL1 IRAK2 BHLHE40 OXER1 CCDC167 RAB11FIP5 LOX RAC2 ABTB3 CST6 LAMB3 SAMM50 ICAM3 RIMS4 COL5A2 LAPTM5 INTS6L ANO10 PILRB MRPS25 CDC16 PGM1 DCXR ETV6 KRT27 DUT PNMA8A SLC50A1 ANKRD13A BTBD3 MAX DPM3 CDHR1 SLC37A4 DCTPP1 PDPN ZDHHC24 SPATS2 RTN4 LGMN ZNF700 ACOT7 LY6E MRPS12 INO80D IRX6 LSM4 SLC25A42 TNN UNC5B EPHB1 ARHGEF10 CCL21 MST1R KHDRBS3 YTHDC1 TSHZ2 HIGD1B EBP MARF1 ZP1 KRT15 JOSD2 LAMTOR1 VAT1 UCKL1 PSTPIP2 CYP27A1 DCP2 PPP1R35 CYTL1 STAMBPL1 MTRFR FAXDC2 MCOLN2 SLC35F1 LRRC17 MSRA ALDOB COPS7B CYGB TPRG1 GMDS FAM234B RASA1 LFNG LGALS8 CAPRIN2 CORIN PGLS OTUB2 SULF2 CBX7 SRSF2 SEMA5B LRRC18 DNAI7 CPN2 ITGB4 LSS ROS1 CSPP1 ABHD5 CALD1 SDSL DHRS9 SGSM2 SOX15 LIG1 GLB1 WDR75 EPB41L5 MRPL14 RHBG MARCKSL1 SMARCAD1 MIS18BP1 CLMP CAMK2G ST6GALNAC6 TBXAS1 NOP58 RYR1 EP400 NPHP3 TCHH SEC14L1 ADIPOR2 EML4 RTL8C CLXN KAT2A P2RX7 STEAP2 TEX264 POLR3GL SRM RUFY3 BLCAP MPZL1 CYP1A2 IRS1 CD163L1 SACK1A TTC31 GREM1 CRAT PRCP AMT SF3B5 H4C8 RAB32 RAPGEF1 HEATR4 FADS1 TSPYL2 CAVIN3 TNFRSF19 GREB1 LRRC15 CADM2 TRPV2 MUC1 KIAA0586 SCARB1 CMTM3 TFF3 CANX ELOVL5 TGFBI APRT TBC1D8 DMAC2 MS4A6A NDUFAF3 KRT86 CADM3 GNA12 KDELR3 PRR4 TARDBP DMBX1 DHCR7 FTSJ1 C1QTNF6 EPHB4 PRMT2 SLC7A5 FCN1 AGAP3 BBLN LAMP2 BID EMILIN2 PPWD1 MFAP3L YEATS2 LRIG3 MRPL51 ZMYND8 DCLK1 INSIG1 MAMDC4 AGTPBP1 BUD31 KRT81 KYAT1 RBP1 SELL RALY SPRY2 SLITRK4 SPG7 CNKSR3 NOTCH3 TUFT1 P3H2 SPG11 TPPP3 PNCK FAM43B CEP63 ERMP1 RAB5IF VPS33B AADAC STXBP5 ERCC1 SGPL1 ZSWIM5 ATP6V1D NPAS2 ST3GAL5 VCAM1 COL11A1 SULT4A1 SAFB2 KRT75 BCKDK PEX11B ACADVL GBP4 NOP10 CIART BRD8 TNK2 ZNF529 RANBP3 MRPL27 GARIN5A STMN1 FDPS ZNF808 SPTBN4 CFAP107 KRT25 TMOD1 FMO3 HPCAL1 MRPS24 LARGE2 PXMP4 SYT9 STK32B CTSK COL3A1 CHST7 TWIST1 BOK CORO6 MYDGF SSH2 SH3GLB1 CEP135 IGSF9 SERPINA1 ANKS1A PIGL ENTREP1 DVL3 CPAP MRPL37 LMX1A BLOC1S5 TRIM8 KRT6A AACS MRPL11 RGS9BP XYLT2 NIF3L1 NNMT IL11RA PPP2R1B SLC35A2 UPF3B MLANA COL4A2 CYB561D2 SLC7A4 TMX3 SPRR1A GDPD2 DESI1 STK31 SZRD1 LGALS1 BCAS3 SPRYD4 UCP2 PLXNA3 CD300A SYPL2 NRROS IRF8 RASEF ATP6V0E1 FANCD2 ATP5F1D BATF3 ERGIC3 CD1B ABCB1 TAF5 LCAT FOLR2 C1orf21 MPST FGFR3 TRIM52 DOCK3 MT1G DLL1 ZZEF1 PTPN3 SLCO2B1 TF SLC16A9 MAP3K7 NETO2 ZNF524 GSDMB ZNF333 SERPINB2 REEP6 RGMA ACAD8 OVGP1 EPHX1 MLEC EFEMP1 ARSF FASTK STX16 CIAO1 KLHDC8B CARHSP1 AP1S2 HMGCL SMOX KRTAP9-8 ENOSF1 NIPA2 JAG2 KRTAP17-1 TMUB2 TMEM164 XPC MRPS11 FAM89B DMTF1 LENG8 KRT85 FBP1 KRTAP4-5 MUSK KRT5 PADI4 TST TRAPPC5 NSDHL TSC1 RBSN THRSP ANTKMT CDK14 OCEL1 CREG1 SFSWAP LYG2 SYNGR1 TRPM4 CDKL2 PSME3 COL17A1 HNRNPDL NKTR SRARP SLC16A5 RPL29 FBLN1 ANKMY2 GRAMD2B PAN2 GSDMC SS18L1 DNMT3B KRT6B TRPV1 POLR1C MSC MYH15 TNFRSF21 EXOC7 GOLGB1 TMT1B ACSL5 ZBTB25 ALOX5AP H2BC5 DBNL ORC2 SERPINA5 ACIN1 ATP5MJ ATL3 KHDC4 APOLD1 TMEM71 RNLS ATP6V1C1 ZNF177 PADI3 COA5 ADAP2 LTB4R MMS19 NPR2 KIF1B SECISBP2 PSMB6 EFNA1 SMC4 CD1C TUFM RELCH GNPAT RPS6KA2 ACSBG1 ACSM3 DST UBTF CES4A ECM1 ZGPAT CASQ2 DGAT2 TYSND1 H2BC12 DCTN2 MLLT10 RPL37 SLC45A4 QTRT1 OAF AP5S1 OAS1 LY6G6F ARL4A ATP6V0A4 GLDC BCAT2 NCAPG SLC15A3 LAMA3 PPM1H MYOT ZNF195 ADAMTSL3 TRIT1 TLE2 CNDP2 ALDH3B2 FAM111A KRTAP12-2 C1QC FOXC1 NAP1L4 ICMT ZNF621 HCLS1 SNRNP70 VIPR1 CPZ G6PD DUSP5 VAMP4 IER3 FAM124B SCGB3A1 DUSP16 PYCR2 REPS2 GPI NKD2 PIAS3 WDR33 DAP STMN2 HSPBAP1 ZNF518B FBXO11 MEF2A ACTC1 N4BP2L1 ARG2 PEDS1-UBE2V1 DAD1 RALGDS ANKZF1 PPIG ADCK2 PARP2 ICAM2 COMT DCBLD2 PCYOX1 ALDH6A1 IVD OLAH MMGT1 PIAS1 TPM2 ASB13 ABHD12 APAF1 MICALL2 CERCAM KRT4 CDKN1A AP2S1 BMAL1 GGT6 SLC7A8 IL20RB BSCL2 PTDSS1 OLFML3 RAD54B TMEM125 MAU2 SUMF1 CYP1B1 RPP25 VKORC1L1 FIS1 LRP4 EEF2K HOXD12 MTSS1 UBE2D4 CTSG ZNF266 TMEM119 ACLY HTR2A JAM2 PTPRE MYL12A TTYH3 PCTP SLC48A1 FTO CCNF ACER3 TJAP1 FAT2 SLC41A1 CNN1 STX4 NME3 PEPD EPB42 SLC52A2 PLEKHS1 ARHGAP33 KRTAP24-1 CTSZ MPDU1 DENND2B ATF6 CLDN5 NGEF AIFM1 RBM20 BAZ2B JMJD7-PLA2G4B MAP3K7CL KRTAP26-1 SMAD3 CFAP91 ILF3 IGFBP5 ST3GAL6 RAB3IL1 PIANP NOL3 DNAH17 FXYD6 NCOA6 KRTAP4-1 RARRES1 NTN5 CYP4F12 KIAA0513 TTC39B ATG4A SVEP1 DLEC1 SLC7A1 DUS1L NMT2 BTBD6 ALDH1L1 ADM MYOF TTC13 SLC38A10 MORN2 C1QTNF1 MPC2 FABP9 MAD1L1 PRPF40A ZNF81 CALR ZNF248 TMEM97 RASSF2 SLC25A28 DORIP1 HOOK2 FIP1L1 MXRA5 ASAP2 CST3 WNT3A ABCA4 ASNS MYH11 SLC31A2 CENPM WNT4 PGRMC1 FBXO22 TAF1C CYP4X1 SPRR4 SORD ZNF83 NPL FA2H AGTRAP GRP KRT32 OGT PRR14 SLC35G1 AP1G2 TRIM55 SDF2L1 RADX PTPA SRSF5 HILPDA SLC2A1 DDX55 TRPC1 SLC47A1 LPCAT3 PGM3 EPS8L1 KRTAP11-1 ZFYVE26 FDFT1 UBR5 UBL7 RMDN3 SLC39A3 CALY TCHP COLQ ELMO1 EWSR1 DLK2 OSER1 TP53AIP1 NPM3 PIGC KCNK2 BCKDHB KRTAP10-4 ZNF839 ZNF502 NIPBL CA12 TNFAIP2 PRPF3 COL14A1 RDH11 CD14 FAM135A NCAM2 ADARB1 BCAN VEZT GSTM2 GCDH PRKAA1 ERCC5 COQ8A GTF3C2 HTATSF1 SLC30A1 NDUFAF7 PC CMSS1 COL1A1 CTSC DDX39B XPO5 CISH UPF3A CDPF1 CDH12 ALAS1 KLHDC3 MBOAT1 MCAT BBS2 ULK3 MFSD12 KRT16 DOLK WNT10A IL32 CSTF3 PGP RNASEK KLK6 ANKRD39 GGA3 EEF1A2 HIVEP3 MGAT1 SLC9A9 PNLIPRP3 NEK11 FAN1 CYB561A3 CGGBP1 ACADL BEX1 PFKFB4 SLC25A18 GALNT16 LRG1 PTCHD1 E2F2 RAB2B GAS6 IL1B CHCHD5 NFAT5 LAMB4 NRBP2 SMPD1 ELOVL3 ALOX5 WDR59 SLC46A3 CDA SBNO1 PSMC5 UEVLD GPR137B PLD3 FLNB HOXA9 CLEC10A MIPEP KRTAP10-9 ACTG2 MSRB1 KAZALD1 POPDC2 NOCT FAM209B INSYN1 MOCS1 ENTR1 ETV4 NDUFB2 ABCA1 DAB2 ZNF32 DNAH8 KCNIP4 DDX59 RANBP10 LEPR PDHB PPM1J BAZ1A NAT9 IL20RA HSD3B7 EOLA2 PLEK2 PEX11A KRT33B SLTM MAP1A FBLN5 SLC26A3 ATP6V0C FEZ1 BBOX1 LOXL4 CCDC3 KANSL3 TRAK1 SC5D ASPM MATN2 SLC5A6 ABHD12B CLPSL2 RHOG AXDND1 KIAA0753 SETDB2 RMI2 MYOM3 TRIM15 ADCK1 CHI3L2 SLC25A1 AGPAT1 RSRP1 ANGPTL2 ANAPC4 THY1 ARRDC4 ZNF331 SMG1 VMP1 INTU PAK5 CXXC1 DMD PRUNE2 IGFBP4 SLC61A1 HADH PRELP HSD3B1 LMO3 FBXW7 DHCR24 CALML3 UBIAD1 MRFAP1L1 CLSTN3 ANKEF1 CYP4F22 DUOXA1 PCF11 DDX27 UPB1 MALT1 RMND5B CAPNS1 PARVB HEY2 PTPRZ1 LRATD2 RORA RFC4 ORMDL1 EBI3 ZNF789 SLC27A2 POMGNT2 MBD6 ZNF395 PNPLA5 TAF7L DHRS7B SETDB1 GPC2 EXOSC10 SLC11A2 KRTAP4-3 FADS3 PER3 NBEAL2 KRT79 LEF1 TMEM258 ALDH1A2 P4HA2 ITPR3 ANAPC11 AIF1 SERPINH1 ZDHHC6 BTD CYC1 NCF4 SELENOS FOCAD TACC2 PANX2 TMEM31 PDGFC DCST1 WNT3 VPS45 HTRA1 SHF ZNF75D BCAP29 PLAU GFPT2 GPT MAPK3 SMARCA4 GPRC5D UGT2B17 DYNC2I1 BABAM2 PNPLA3 GPC1 ARIH2 TYROBP HSPA12A SIDT2 MAGED1 NME8 LYVE1 SPIRE2 BMX UVSSA FAIM2 ST6GALNAC4 OXT PDE1B PCCB SGK2 LHCGR OCA2 GRTP1 TCN2 SYNM SPOCK1 PAFAH2 MEIS1 MEA1 CCDC146 H2BC21 PIEZO2 USP24 HYOU1 INTS13 BCL6 SPTLC3 BMS1 PDGFRL KRT34 CHPF KRTAP10-1 NOXA1 ITGAM EGFR MRPS15 SMAGP AKAP8 DKK1

Column: gb-2013-14-7-r75-S12.CSV--Gene
Caption: 2 (IFNFR2), and the heat shock 70kDa protein 1A (HSPA1A) (Additional files 11 and **12**)  Additional file 12Table S9: Pvalues for genotype-by-age interactions in adipose tissue  Click here for file
Genes (593): PATJ NTAQ1 PIGO SCN2A GSC PLPP7 WDR5 APTX MELK BCAR3 SLC25A18 BCL7C ACBD7 FERRY3 CALB2 TPSAB1 MAU2 TOR1B ARHGEF19 HCAR1 DMXL2 MRPS9 ALAD CLCN6 IQGAP1 ACTMAP SNCG KIF17 C19orf12 NPHP4 SFXN2 PHLPP2 ADAM32 PITX1 RGS7BP PCNT HCRTR2 PCDHB12 CA8 CYB5A RESF1 RCCD1 MRPL27 UBASH3B CRTAC1 TRIM34 CYBRD1 RET TFAP2C TUBG2 ANGPT1 NFATC1 CIDEC TTC12 GGH ATP2B4 LARS1 EHBP1 ACSBG1 ARSG DBNL VANGL2 MARCO CYFIP2 PRR4 B3GALT6 HNMT ENPP3 WDR48 MMACHC FBXO28 PPM1M ATP6V1C1 RIPOR2 ABHD12 ABCA8 FAHD1 CALML3 TRAK2 GOLGB1 FRAS1 ARPC5L COG6 DOK6 IMPA1 NR5A2 MAPRE2 APOB ENPP2 CEP104 GDE1 COG3 SEZ6L2 SMAD5 CKMT2 DCP2 PTGER3 GABRP TMEM107 KLKB1 OLFM2 CPNE1 LDLRAP1 RASSF10 RAB29 PDE1A GRAMD2B OXT CADM1 GCN1 SEMA3B RGS17 GRK4 DNALI1 TSPAN10 PIERCE1 BTN2A2 TSGA10 GNRH1 C1orf115 NRP2 ECPAS PLD6 CCDC86 ATPAF2 PIGZ UBE2I DYNC2I1 NME1 OSCAR NIPA2 HSPB2 PAMR1 WHAMM CRNKL1 SMARCE1 VCAM1 RPL22L1 CLPTM1L MRPS21 ACSS2 CUTA CCDC32 DAB2 SRGAP1 GTF2E2 RNPEP FAM117B TIMM10 MMRN1 NOSTRIN MAN1A2 TCN2 THOC5 TRIM38 SYNDIG1 TRIT1 MGAT3 SAA1 PNPO UPP1 CMBL ACSF3 ZNF502 MRPL32 NGLY1 SUPV3L1 IKBIP TRAPPC12 DEFB1 NME3 CDC14B U2AF1L4 RASL12 SLC37A4 SLC8B1 BDH1 SLC35B2 COL24A1 PRRX2 LRP11 EPB41L4B STEAP2 KCTD14 CNOT1 RAPGEF1 COMMD5 SGK2 STMN2 BSCL2 SNX21 PTCHD3 LGALS2 TMEM220 GTF2A1L ARPC2 NUDT16 LRRC26 AKAP7 QNG1 METTL13 REEP2 ACOT7 SPATA20 CCL22 LSM4 MIS18BP1 CTSO GALT VAT1 TMEM97 STAG1 DBNDD1 SRPRB TM7SF3 HADHA DTD1 KRT16 POLDIP2 MRPL2 C6orf141 POC5 MEAK7 ANAPC13 UNKL SOHLH2 SLC39A3 AKAP11 LAX1 PINX1 PLA2G5 SOWAHC SGCG FN3KRP UBAC1 UNG PTTG1IP FGFR3 SDHAF4 RIOK1 ZNF418 GAREM2 PARK7 RRP7A SOD2 DUSP6 DCXR DCBLD2 ANKRD54 ZFPM1 LMO3 SMIM19 SLAIN1 RNF215 NME7 GAA VARS2 GGT7 ZNF419 DPP6 ULK3 TOMM5 LYSMD4 TRERF1 SHROOM3 SAR1B NPC1L1 KPNA5 RNLS WDR6 ADCK2 QPCT THRSP EFHD1 FBXO15 NT5C2 CYP2U1 ZNF471 IRAG1 PTH1R PTGDR LONP1 UPF3A ZNF696 CLIP3 TIE1 C5 TTC39B GNAI3 ARL3 PMFBP1 ANKRD16 UCHL1 CFAP44 LZTS2 SHISA5 PKD1L2 ATP6V1G2 RRP15 NIPSNAP1 ZNF593 ZNF664 LACTB AKAP10 ATL2 COPG2 L3MBTL2 C2CD2 PRKAB1 ITGB5 LTBR DNMT3A GRAMD4 SERGEF TMEM245 PAX8 FGF8 MRPL35 CEP63 CDK13 FAM151A AGT CELF2 TM9SF1 BID PDS5B DPYSL4 MMP15 MTUS1 DYNLL2 ECHDC3 PLD2 FBN2 PHGDH MRM2 GDPGP1 ZNF25 APOL2 PDCD4 PF4V1 TMBIM4 EIF2B1 MTFMT MAG PCBD1 CRYZL1 FILIP1 TFIP11 TAGLN LRRFIP2 ELP5 NDUFAF3 MCFD2 ZNF132 SLC22A16 LCOR SAXO1 LTBP4 AUTS2 TDRD6 ZSCAN31 CLIC1 SNTB1 MTA2 FAT3 LRRC32 ABLIM3 TNFSF12 PML SYMPK SMC2 IRF2BPL ATF7IP2 PRMT6 MEGF9 SLC39A1 SEC24B TEPSIN ADORA2B ST3GAL6 PPP1R3C ARHGAP8 GID8 ICAM5 ITPR3 SLC26A2 RABEP1 GUCY1A1 YEATS4 CNRIP1 TOX2 RND2 SNX13 NDNF TSC22D2 KCNJ2 HTATIP2 ALDH18A1 AIPL1 MRS2 GNA14 GFRA2 NCOA7 ECE1 HOXC8 GJC2 COX11 CCL15 GNB1L SNRNP70 CENPA FBXO31 CAMKK2 MTHFR SERF2 SUPT4H1 UBXN2A METAP1 SLC10A7 SNX27 POLR3A CRELD1 PON3 APBB1IP ANGPTL4 DPF2 ZNF589 CRIPT PSMB5 C1S CCT8 NPTX2 ZNF143 SBSPON CBLN1 TRIOBP HLA-F PPP1R18 PDE1B VIT PLA2G15 TEX2 PANK2 PDGFD FLYWCH2 LTF COQ6 RILPL2 CWF19L2 ZMAT5 DMAC1 LAMC2 XAF1 MRPL50 RNASEL MDGA1 SLC1A7 NEK11 TIGD7 TMEM218 TRDMT1 VEGFB TEX44 MKNK2 FAM241A ADIPOR2 TCFL5 PIK3IP1 RAB24 GPIHBP1 EIF2AK2 BBS7 CCNP LRMDA TXNDC2 CFH MGST1 SERTAD3 SYTL3 RGS12 POFUT2 TMEM74B SUMF1 FDX1 AGPAT1 RNF212 UBQLNL KLHL9 FRAT1 ALDH6A1 THAP8 CAMLG CDC25A NUDT6 SELENOW HMBOX1 IFT38 MRPS35 PRKACG ELOVL4 STAP2 JUP AP1B1 TRIM4 SFRP2 SEC62 IGFLR1 FOLR3 C17orf75 UBE2G2 IVNS1ABP KRT20 PBX3 UVSSA FAM221A PCDHB2 PLPP1 VPREB3 ACOT13 CGGBP1 COL11A1 SHKBP1 CNGA1 JAM3 SULT1C2 ZNF584 CEBPZ OCIAD2 ARIH1 CBR3 MYH10 NUP42 NTNG1 LRRN3 MRGPRF DMAC2L CYP3A5 TIA1 GSTM5 FASTKD4 MMAB TRMT61A MAP3K20 CLHC1 RNF167 CFAP20 CIDEA CNTN6 CARD8 MAP2K2 STXBP6 PDLIM3 LDAF1 PDCD2 TSHR VAMP1 SUMO3 CYSTM1 AMACR ALKBH2 FAAP24 MORC2 DNPH1 SLC35F1 LSS EYA1 CHD1L BEND3 CABLES2 SULT2B1 USH2A PANX1 FGFBP2 SLC22A15 UBE2L3 GMDS PMEL SLN ITGA7 ALG8 NDUFB1 CD40 NUB1 FAM120B MAPRE3 RTN2 MAP1A SFTPD OLAH ZNF529 BARD1 SYPL1 PEPD

Column: gb-2013-14-7-r75-S11.CSV--Gene
Caption: gamma receptor 2 (IFNFR2), and the heat shock 70kDa protein 1A (HSPA1A) (Additional files **11**)  Additional file 11Table S8: Pvalues for genotype-by-age interactions in skin tissue  Click here for file
Genes (467): SOHLH1 ZNF750 HDDC2 SPRR2B IVD RAD51C SARS2 ALDH3A1 RPL13 DNAH17 RPAP2 RALGPS1 ZNF707 SYT17 MLXIPL EIF4G2 FCGBP MMRN1 SOSTDC1 DUSP14 EMC9 CDKN2D CADM1 HSPA1B CRLS1 RAN C8orf33 PEX19 GOLPH3L MAP1B TMBIM4 TSKU GSTM5 KRT6C SIRAL2 NOAZFP RNF167 NFATC3 PCDH7 DOP1A PRXL2A NME7 SNX7 ACSM3 SOS1 SLC44A3 RBM6 DBNDD1 HORMAD1 AMACR OSCP1 GPR180 ARL5B PLAC8L1 COL22A1 DTD1 GCN1 ATG10 RNPS1 ZSCAN21 RPL22L1 ACCS HEATR4 PRDM1 LARP1B TECPR1 RNF213 PLEKHM1 NT5DC3 OAS1 RASEF ATRIP XRCC3 SLC11A2 LDAF1 COPG2 KCNMA1 ATF7IP2 PKD1L2 GFRA2 PTPRE ADCY3 GSTT1 AIMP1 NBEAL1 VSIG2 CHLSN NOTCH4 SLC6A16 ALDH6A1 BLVRA DNAJC22 UQCR10 GLMP VIT CLEC12A CTNS NPC1 LGALS4 SPTBN1 FAIM MN1 TNFRSF19 ERAP2 TFIP11 TRIM38 SLC25A1 ICA1L PARP8 FAM177A1 NTN5 GIMAP4 CRELD1 SIGLEC16 HOXB2 TMEM71 GALNT18 FGFR4 MYCBPAP ANKRD35 IL22RA1 WNK4 USP6 G6PC2 TUBG2 WDR48 DKK3 SIM2 PALM2AKAP2 GPN2 MXRA7 ZFAND2A GIMAP5 CCDC15 BTN2A2 CCL23 CEP70 ASL MXI1 MRPS6 TOB1 KIAA0232 THAP7 ZFP37 NDE1 SCD5 SLC44A5 BCL7C HHATL BEND6 GAA RAB4B DISP2 PPIE TTC32 MBLAC1 PPP2R2B RASSF1 RALGDS RARRES2 PTGER3 C1QL4 DPYSL2 RNF215 CPEB4 UPB1 PLEKHB1 PRRC2A PCK2 RIBC2 DDX31 ZNF254 BTN3A1 TERT SPINK7 MR1 SLC16A5 KRT13 CTBS MT1F FBXO43 CTSC ABCF2 FOXRED1 WEE1 PPP6R2 DCP2 HELT RETREG1 ATM CRCP ZNF324 AKAP13 TATDN3 KRT15 SLC41A1 PWP1 IGSF21 IGFBP2 CSTL1 HBQ1 RPL13A DLST CCDC171 CERS5 AKAP11 VPS28 SLC9B2 CCNA2 RTN1 KLK10 TMEM51 CSGALNACT1 GALNT4 RPUSD4 EXT1 SUOX CORO2A STIMATE CAMSAP2 MTHFR PEDS1 TMEM255B ZNF17 CARD8 PILRB MYBPC1 ENPP4 GALNT16 LIMCH1 TF SULF2 IRX5 POLR1H POLB ALPL GSDMC RASL11B SCNN1D DLG2 CACNA1H GGH SPATA2 ZNF143 ARL3 MVD GCDH XRRA1 MYRFL CLDN15 EIF2S2 PDCD2 UPK3B UNC5B NUP42 CLEC4G BRWD1 PSMB9 PPP1R3C TRIM26 SLC11A1 ACADSB GSR AQP9 METTL17 RIMBP2 C1orf198 TDRKH ENDOG SGSM1 GOLIM4 HINFP PEX6 RASGRP1 RRM1 SCN2A ZFPM1 FXYD3 LRRC20 CTSL RAB3B HLA-DOB LIAS STARD5 INF2 SVBP RCL1 EPHX2 ZNF287 LRP11 IFNGR2 INVS COA1 TPGS2 MEGF8 MS4A14 GOLGB1 TNRC6A UNKL KRT23 DAB2 TAF8 APLNR CDC42SE1 USP45 C1orf74 CCNI ASGR2 PLLP SLC20A1 SETD3 SLC35A5 NHERF2 NAXE SEMA4D LDB2 EIF4G3 DOCK3 CEP44 MRPL37 SUSD1 HLA-F AKR1C8 IGFLR1 RBP7 TAS2R10 ADIPOR1 KLF11 DAW1 EMC6 ABCF1 PRDX1 THEM6 SCRN1 FAM20A DIO2 TMEM50B KIAA1671 GOLGA5 SULT1C3 LRRC23 UBAC1 CA6 MRI1 CEP128 DAPK2 SYTL2 TCFL5 ZNF232 TICAM2 TSPAN10 REEP1 CARD9 TMEM89 YEATS4 FTH1 NPR2 ANGPTL4 RPP25L PLA2G4B CTBP1 MECR DHX58 MSRA PADI4 GLO1 DAAM1 ZNF320 DAGLB RGS7BP RNF138 IRF2BPL TMEM79 ENAH CRIPT SERTAD3 PLEKHB2 TSPAN17 MRPL27 DENND1A PNKD FBXL5 CAPN9 ZNF365 SNORC SARM1 TMEM63A ADA2 PTX4 NPHP4 UBC DNALI1 LRPAP1 TIPRL LINGO1 CPSF1 SULT1C2 HELB SPAG7 CNTN1 MLH3 AMTN CENPV AP3B2 SLC1A6 DEFB1 LAMP5 TAX1BP1 EPB41L2 PTPA PIGL PIH1D1 MRE11 PPM1M CYP4B1 COQ8B NIN MPZL1 DYRK2 NOSTRIN KLHDC8B ABCC5 NDRG1 SACK1A KRTAP10-4 CPZ TOMM5 CAV1 SPPL2A GGT7 P2RX2 PNO1 PILRA MIER1 SGPP2 TRIM13 BARD1 UGDH CFAP107 IL36G SIL1 PVR NQO2 INO80E UNC93B1 POGLUT1 KCNRG PLA2G7 UPP1 EFCAB11 ANKRA2 EVC ZNF418 LDHC INPP5B ACER3 EP300 IRAG1 SAXO1 AACS COLEC11 TAP2 MASP1 GSTA1 KRR1 FLNB PRMT2

Column: gb-2013-14-7-r75-S4.CSV--Unnamed_2
Caption: We also investigated whether known aging-related genes from The Human Ageing Genomic Resources (HAGR)[7,1**4**]  Additional file 4Table S4:List of genes with age effect in skin and adipose tissue included in the GenAge database [6]  Click here for file
Genes (27): JUND PPARG ERCC1 PLAU ERCC5 NCOR2 BMAL1 MAX RET MAPK3 EFEMP1 HMGB2 MSRA CDKN1A IRS1 UCP2 AIFM1 RFC4 SOD2 C1QA LEPR GPX4 CEBPA DBN1 HOXC4 EGFR BSCL2
